Gene lists read by software from the paper's tables and supplementary files (Rummagene). Names were converted to human gene symbols, whatever the organism studied; row order is not kept.

Genes (5): HSF1, ALCAM, CD44, PROM1, SOX2
Column: 10549_2015_3521_MOESM2_ESM.docx-1-Name
Caption: Supplementary material 2 (DOCX 15 kb)

Paper: PMC4536274
